Source: Rummagene, which extracts columns of genes from supplementary tables. Genes are given as human symbols even where the study used another organism, and not in the table's order.

Genes (75): CTSD TRIM28 RPN1 MCM3 FERMT3 PHB1 PYCARD GSTO1 EIF4G1 AIFM1 PGD ANXA1 RBM3 RPL19 NONO CCT6A RALY EIF3B CCAR2 PEBP1 RPS11 LRPAP1 RBM8A DDX21 NUDC PABPC3 ST13 EIF5B TMED9 U2AF2 PHGDH IPO5 SERPINB2 DCTPP1 RPS19 NSFL1C PSMD3 TMCO1 CCT3 CAPRIN1 NASP FASN ERLIN1 CES1 YBX1 UBE2N NAPSA PSMC2 EIF3L GANAB LONP1 PSMB5 FUS BSG HADHB ARPC2 PSMB3 SSRP1 MCM2 SOD2 RPL10L EIF3A ILF3 EIF4H LRPPRC ARF3 SRSF6 LBR PLEC CCT8 EIF2S1 CS FAH PARK7 CYRIB
Column: 1476-4598-12-135-S2.docx-0-Gene_Name
Caption: of two cell lines (Jurkat and U937) by a label-free shotgun proteomic approach after 1**2**  Additional file 2: Table S2Identification of significantly changed proteins in 6-shogaol treated U937 cells using LC-CHIP Q-TOF MS/MS  Click here for file

Genes (31): ILF3 CTSD NONO FLNB MCM6 EIF3G MESD GMPS PSMC5 CYCS FDFT1 EIF2S1 PTMA GANAB HINT2 PARP1 G3BP1 MTHFD1 HMGB3 MAGOHB RPS17 ANXA5 EEF1E1 APRT VIM CBX3 DDX1 SSRP1 LAP3 TBCA VPS29
Column: 1476-4598-12-135-S1.docx-0-Gene_Name
Caption: of two cell lines (Jurkat and U937) by a label-free shotgun proteomic approach after **1**  Additional file 1: Table S1Identification of significantly changed proteins in 6-shogaol treated Jurkat cells using LC-CHIP Q-TOF MS/MS  Click here for file

Paper: PMC4176122
